Gene lists read by software from the paper's tables and supplementary files (Rummagene). Names were converted to human gene symbols, whatever the organism studied; row order is not kept.

Genes (5): C2, C3, C4A, C5, C6
Column: mmc3.xlsx-Sheet1-cluster; mmc4.pdf-1-Unnamed_15

Paper: PMC10828814
